Paper: PMC9110842
Gene lists read by software from the paper's tables and supplementary files (Rummagene). Names were converted to human gene symbols, whatever the organism studied; row order is not kept.

Column: DataSheet_2.docx-0-Gene
Caption: (http://www.bioinformatics.nl/cgi-bin/primer3plus/primer3plus.cgi). The information of the primers, PCR reagents and cycling conditions were summarized in **Supplementary Table S1**  Click here for additional data file
Genes (9): KLF11, HNF1B, PAX4, INS, NEUROD1, HNF1A, GCK, HNF4A, KCNJ11
